Paper: PMC6446315 (part 1 of 2)
Gene lists read by software from the paper's tables and supplementary files (Rummagene). Names were converted to human gene symbols, whatever the organism studied; row order is not kept.

Column: 12864_2019_5622_MOESM2_ESM.xlsx-Emei-Gene_symbol
Caption: kb was the most appropriate window size because this size yielded few windows with ≤**2**  Lists of information containing all the positively selected genes in chicken breeds. (XLSX 1018 kb)
Genes (355): CWF19L1, NANOS3, LMX1B, OSGIN1, FSHB, ARHGEF5, PTPRS, CRYBG3, PNPLA7, HID1, HEYL, TBC1D5, TPCN1, MTHFD1L, CACNA1B, FBXO25, NUP50, TAF1A, CEP192, GPM6A, LOXL2, DCLRE1A, R3HCC1, RYR2, ADCY1, ZFHX3, WDR75, DAAM2, DYNC1H1, IRX2, MB21D2, ZNF407, PDE9A, CUEDC1, TIFA, MFF, MIA3, KCNQ3, SNTB2, TRAPPC2, HNRNPA2B1, CCT5, PARVG, ASIP, PRR33, PANK1, SLITRK2, NAV2, ZNF385D, MRPS23, BLNK, AIDA, IFT57, DUS2, RIOX2, UTP4, NFATC3, YBEY, ZNF518A, HAS3, HOXD4, ERLIN1, DDT, CHMP7, HHLA1, VTCN1, GUF1, HPCAL4, COL4A3, CDK14, MRPL44, PHF14, MRPL41, PARD3, STK32B, VRK3, DDX28, CABIN1, WDR4, TGFB2, TSPAN12, ADGRD1, NELL2, MAN1A2, EFR3A, ENTREP2, ING2, EFNB2, PHF21A, STC1, COL6A2, DCLK1, PABPC4, TRIT1, PRKG1, HOXD10, LNX1, HOXD11, SCAF8, KCNA1, PLCB1, RHOBTB2, CCSER1, RECQL5, CYRIB, CTC1, ANKS6, CHID1, KIZ, SPG11, SLC2A3, CDKN2AIP, TEAD4, TNS3, SFRP2, IL1RAPL1, TRAK1, NTF3, SEMA3A, NIBAN1, SMPD3, NHLRC2, NIP7, TMPRSS7, GABRG1, NOBOX, DYNC2LI1, TCEANC, MOB2, CHUK, IFT140, BNIP2, LCORL, SHPRH, CIAO2A, ADAMTS20, SEH1L, PRPF38B, PHF20L1, GTF2A1, KCND2, ABCF2, OSBPL3, ZNF804A, FRYL, MYO16, NBAS, CREB5, SLC40A1, PARVB, SLC25A37, GPNMB, STMN2, MND1, ATP6V1H, DAW1, PARP11, GPC6, KITLG, TSHR, GCNT3, SLC23A2, ABLIM1, DNAH5, ST6GALNAC5, ZDHHC2, RAB9A, LAMA2, FRMPD4, PRMT3, CHTF8, TPH2, CAND1, CNOT7, FIP1L1, GJD2, PDE3B, MPPED2, LYST, APBA2, GRIK2, KHDRBS3, KIAA0930, OCA2, CACNA2D3, CAMK2D, CHPF2, IGF2BP3, MAP9, SATB1, CDH8, POU6F2, MSI2, BROX, AZI2, FAT1, TRPC6, STT3B, GRIP1, TESK2, ASPNAT, TDRP, AGR3, GABRA4, PPP6R3, ITCH, GSK3B, RSU1, DPH7, AHCY, FTCD, TSHZ1, SAP30BP, DBX1, HSP90AA1, HOXD9, RIMBP2, HYCC1, UNC13C, HEATR1, ARHGEF7, TRIM45, POLN, ESRRB, INHBA, CCNJ, HHLA2, CFAP119, PDE3A, HOXD3, ARHGAP22, RALY, RBM46, TBC1D1, TMX4, YIPF7, LSS, ASXL3, OFD1, CCL20, ADGRB3, CD28, CMC1, TAFA5, RGS17, STX2, OSBPL10, LRP1B, GBE1, LSP1, TMEM131L, SPOCK1, ALLC, SNTG1, MIPOL1, SLC25A36, CCNF, ITGB1BP1, CPEB3, EPS8, SBK2, NECAB2, SLC16A12, ENTPD4, FTO, KCNK2, CSMD1, ITGB8, BTAF1, PTBP2, CD9, ANO2, CRHR1, NKX2-6, POFUT2, LSAMP, USP33, KCTD16, SMARCD3, OTOGL, GTF2A2, CTLA4, ASAP2, ZZZ3, MVB12B, HIBADH, PIWIL1, MACC1, DPH6, TSNARE1, ALPK1, SNX25, MTPN, CACNB2, ALCAM, ITGA8, KCNH8, GALNTL6, AGFG1, MAP3K4, ADAMTS7, TCF12, RAB38, ATP11A, CUL3, PRMT8, EGFL6, HNRNPUL1, CDH2, CUL1, MYH15, RASSF2, PLEKHH2, MORF4L1, TNFRSF1A, KCNQ5, BRSK2, BEGAIN, RIMS1, FNDC7, ANKMY1, HOXD8, GABRA2, NELL1, CDR2L, NANOG, NT5C1A, LPCAT2, PRF1, ATPSCKMT, SLC25A13, MALSU1, CBR4, SDHAF3, AKTIP, HHAT, PTPRQ, CALD1, SCN5A, TSPAN14, MINDY3, CNDP2, AP1AR, CBLB, TSPAN9, TMEM204, KCNA4, DOCK5, CHD9, C3orf52, TACR3, SPHKAP, STXBP3, CDK13, TMEM196

Column: 12864_2019_5622_MOESM2_ESM.xlsx-Jiuyuan-Gene_symbol
Caption: kb was the most appropriate window size because this size yielded few windows with ≤**2**  Lists of information containing all the positively selected genes in chicken breeds. (XLSX 1018 kb)
Genes (529): EFHB, STC2, PARK7, EXO1, DBNDD1, PTPN5, PITX1, ZNF800, TBK1, ATXN2, DUS4L, AKT3, CD86, GALNT13, STX16, MICU3, NLK, TMEM245, JADE2, CRYAA, PLD3, MB21D2, SPARC, COG6, MMEL1, HEATR6, TBC1D5, LETM1, NCOR1, ITCH, WDR4, VOPP1, PTPRN2, MYC, KCNQ3, KCNMA1, KCNS2, ACTB, MAP3K5, TRIM37, ACVR2A, GTF2A1, ZFYVE28, CLIC3, PSMC3IP, RYR2, ARID1B, TRDN, QKI, OTOG, SAPCD2, RAB11FIP4, DAAM2, C3AR1, PRDM11, SLC16A12, CASP7, TRPC1, VPS53, CHMP2B, ST8SIA1, DLG5, DGKE, FBXO15, FAM91A1, CAMSAP2, ASXL3, RNF182, COX16, FGF20, AMY2A, KCNA5, UQCC1, ABLIM1, FOXJ2, CD44, KRT14, LIN54, ASB10, GPR156, CCKAR, GLOD4, VENTX, TMEM141, KDM3B, KRT20, KCNH7, STON2, GRM8, HSD17B1, HOXD3, HNF1B, ALCAM, SEC24A, CIAO2A, FGFRL1, DGKZ, PRR11, FAT2, TBC1D1, NRAP, BTF3L4, LSAMP, VTA1, GFRA3, RNF130, RND2, CH25H, CEP20, AGAP3, GEMIN4, CDH13, SLC25A47, FAM217B, FN3KRP, U2AF1, GPC1, NXN, TSPAN12, CLDN8, PLEKHH3, EPRS1, KRT15, LIPA, PPP2R2B, GATA5, KCND2, SPHKAP, WWC1, B3GLCT, KCNC1, MINPP1, PSEN1, SPIRE2, METTL15, TMEM164, PDE7B, UNC79, HECTD1, ATR, MGAT5, SVIP, XPOT, KCNA1, MLX, SAMD10, CADM2, ORC1, ARHGAP22, WDR45B, AHI1, TMEM117, ERRFI1, ENPP2, SYT13, COG5, RPGRIP1L, DCLRE1A, PRKCE, TBR1, GABRA2, ANKRD28, PHLPP1, FOXI1, CLASP1, OR6A2, ZNF385D, KCNH8, RAB40B, LRPPRC, ZFYVE9, CCDC93, PSMD14, RTTN, CDC23, PLCH2, FBXL18, NTF3, KIFBP, ZSWIM8, VAT1, PDK1, YDJC, IFI35, AQP4, ARHGEF7, ACTG2, CCSER1, FBXL7, RARS1, FLT4, UBR1, SYCP3, ZNF628, MSTN, C10orf71, XRN1, ADAMTS7, MORF4L1, PEX1, MARVELD3, SBK2, FAS, CDH10, ABAT, GPR68, PRPF6, FANCA, HIVEP2, TEX11, CSMD1, PPM1E, GULP1, EIF1, PID1, VEZF1, DAD1, ZNF365, UBE2L3, DPYSL3, KRT9, ESR1, ADORA2B, LAMA2, ZSWIM7, CYB5A, BEGAIN, CCR10, CACNA1S, SUPT3H, ATF3, ADAMTS2, NCBP2, CYYR1, MYPN, AKTIP, SLC7A5, WNK4, RUNDC1, PLEKHH1, COL6A2, ADAMTS18, PMS1, CNTNAP1, SPG11, SORCS3, AGTR1, SGPL1, KNDC1, DRD2, AHNAK, TTC19, CHPT1, RERG, HOXD9, ENTPD2, HOXD4, SLIT3, NHLRC2, OTOA, PRMT3, RNF217, SLC16A9, COASY, NEURL1B, GRK5, GNPTAB, CTPS2, KLHL38, ABCC1, DPP9, SLC30A10, RPL27, AEBP2, SEC24B, HHLA1, SLC10A2, SLC30A8, TICAM1, ADGRA1, CHPF2, MCUR1, PCBD1, RBM25, IL20RA, ZNF407, HSD17B12, STC1, TRIM25, SH3BP2, CD226, DYNLL2, TMPRSS7, MYO1E, CDR2, NDFIP2, CMAS, MICU2, GBE1, PTPRK, ROBO1, GPR22, MRM3, SMOX, EEF2K, EGR1, CACNA1C, IGSF6, MED16, DRC4, MAP1LC3C, WDFY4, CHST9, ANP32E, NELL1, ANXA13, MYBPC1, SKA2, BBX, PAPSS2, CCDC6, HAAO, HSF2, NEUROD1, CHRM4, EHF, RTKN2, NARS2, LRMDA, TMEM72, TBC1D9B, IGF2R, KIF6, CNOT6, ZNF281, IGF2BP3, CSMD2, RASGEF1C, ATPSCKMT, HOXD10, METTL9, TIPE1, CYBC1, ADCY1, SRSF1, SLC17A6, GPR183, SMARCD3, NRP1, DOC2B, CRHR1, PRKG1, PARP11, SOBP, BIRC6, ELF3, PANK4, SLC6A5, THADA, HOXD11, TIMM21, TAMM41, RALY, EPS8, RNF111, SMPD3, FRMPD4, SDF2L1, MARF1, SAR1B, CLCN1, GRIP1, BECN1, ARID5B, UVSSA, POLR3E, NRXN3, BRAP, PLS1, REEP2, BTAF1, CBLB, PHF21A, CDH3, RETREG3, FSCN1, KLHDC4, SPDL1, SMYD2, TSHR, ATAD1, MC1R, GRM7, NENF, DNAJC13, DGLUCY, DPYD, HES5, ORC4, CACHD1, RAB31, GDF5, LIG1, TCF12, GPM6A, WARS1, TSNARE1, UNC13C, TENM2, PBLD, KDM4B, SLC4A7, UHRF1, FN3K, C3orf52, NRXN1, KIF14, AHR, VGLL3, DEF8, SYAP1, SLC22A3, TSPAN9, CEP250, PELI2, PLEKHS1, MTA3, DOCK2, IL1RAPL1, CAMK2D, HELB, GSK3B, SACK1C, PI4KA, SLC1A2, PACC1, GRIK2, PTPN14, TMEM186, BCAS3, LRIG3, NF1, PSME3, LPXN, AGMO, NUDT7, UGGT2, SLC25A37, PDE9A, GABBR2, KCNJ3, RPS6KA5, ABCF2, PTPN3, UBAC2, CNTNAP5, CCT5, KRT19, PAN2, PTPRM, SOS1, LLPH, IGF1, CTNND1, HOXD8, ENTPD4, FOXL2, CCDC102B, TTC7A, WAC, AGBL1, NME7, TNFRSF9, PRLHR, NTRK3, PMM2, ACP3, DLG3, UTRN, COPS4, PCBD2, NLGN4X, PLOD2, AHCY, STK32A, DOK6, PTPRS, PRMT7, KIF21B, JAKMIP2, FSTL4, MDK, CDH1, MAP4K3, YTHDF1, NKX2-6, OPN5, PPARGC1B, CDH8, TCF25, TBC1D19, SYNE1, ATP2B4, MED19, RGS17, NARF, CACNA2D3, NECAP1, BRCA1, PLEKHA5, CC2D1B, FEM1A, RER1, PRTG, NELL2, EXT2, SEL1L, CARHSP1, TLCD3A, DAW1, ATOH7, RFLNB, PEX10, CCNB2, EFR3A, TUBB3, EZH1, WDR25, RAMP2

Column: 12864_2019_5622_MOESM2_ESM.xlsx-Jinyangh-Gene_symbol
Caption: kb was the most appropriate window size because this size yielded few windows with ≤**2**  Lists of information containing all the positively selected genes in chicken breeds. (XLSX 1018 kb)
Genes (460): METTL15, TSPAN19, TRPC5, LEPROT, MMP16, CC2D1B, OTOGL, TRABD2B, GPATCH4, AKAP10, DDOST, BLNK, GTF2B, TRIM13, PHF21A, NELL2, FLT1, PIM3, IFNLR1, ITCH, PPP1R9A, SMARCB1, MCEE, CDC40, NEXN, PKN2, NTF3, ZRANB2, SEMA3A, UAP1L1, PRKAR2A, FOXJ2, KHDRBS2, FAN1, NOX4, TAF1B, DPYD, CLRN2, SMYD3, LRRC1, SAPCD2, FABP1, POPDC3, TSPAN12, ZDHHC9, VAV3, PXDN, HPCAL4, SASH3, PRMT7, NTNG1, MTMR10, BDNF, EGF, YIPF7, FUBP1, SLC44A5, LDB2, HACE1, ATP11A, AHI1, MIPOL1, RAPH1, DACH1, RAP2A, SLC25A21, ESRRB, PARN, PRDM1, ZFAND4, APP, SLC16A10, MOCS1, CSMD3, RPGR, DAD1, PITHD1, CTCF, SH2D5, ZNF407, ELMO3, IFNAR1, COL6A2, LRIT3, SLC6A15, KYAT3, ALLC, SLC60A2, MPHOSPH10, CH25H, ERC2, CLDN20, CPED1, SLIT3, DAB1, ACTN2, TSHR, DIAPH3, CHRM3, SLC25A20, TMEM204, SLC25A37, ADGRL3, RIPK2, TBCE, PREP, SGCD, MTA3, GLMN, TRIO, LMX1B, CACNA2D1, XPNPEP2, CDH8, PARD3, VRK3, COL12A1, TTC14, NFATC3, TCF12, KCTD9, SHANK2, KHDRBS3, KCNB2, LRRIQ1, ADK, PRKCE, LAMC1, MTPN, MC4R, FTCD, LHX8, LYPLA2, DNAAF1, FIG4, NUP93, LAP3, DNAJB4, PLCL2, NTS, BAALC, IFNAR2, DENND3, ABI2, PLA2G10, MYH13, DTWD1, CARMIL2, GUF1, CHRNA7, THSD4, FAM184B, ZBTB43, HSDL1, RPAP2, GALC, AATF, TUBGCP3, ZNF385D, UNC13C, OGFOD1, CHRNA4, SYNCRIP, MME, NIPAL3, PPT1, TFB1M, NKIRAS1, DHX38, QRSL1, POPDC1, EPHA3, STRIP2, TACR2, KCNRG, FGF7, STC1, BNIP2, EDARADD, GNAO1, PRPF6, CBFB, EPHA5, CHCHD10, SPAG17, ATRX, FARS2, ENTREP2, RNF19A, CPAMD8, GFRA4, MMP17, U2AF1, SOWAHD, ENTPD2, CAP1, CDH2, GNAT3, GATA5, SCAF8, QDPR, TSPAN15, LCAT, TENM4, CSRP1, B3GLCT, PABPC4, PLXDC2, MMP10, CAMK2D, PIK3CA, ADAMTS7, EFR3A, METTL24, POC1A, MIGA1, SMOC2, NEO1, ATG5, GNB1, BCORL1, ERO1B, MYCL, ANKRD13D, ALX1, CTDSPL2, PDE3B, ZC3H7A, FRA10AC1, PSMD14, CLIC3, MAN1A1, CD36, SLITRK5, RFX7, VPS35L, PRKG1, KIF18A, HES4, GSK3B, PKHD1, ABCA2, SEMA3C, RP1L1, ARIH2, MT4, MMP11, GARNL3, HMGCL, ZMAT3, NADK, SOX5, SKP1, BRD1, LRRC49, EBF2, HECW1, SLC8B1, GUCA1C, KCTD8, GIPC2, GPC6, UBE2E1, ELOA, NKAIN3, TBX15, CFAP119, IFT57, FBXL8, LPAR4, E2F6, PLBD2, NKX2-6, VMA21, NRDE2, NUDT21, PRF1, TMEM135, PLXNA4, BTAF1, GRM8, TOMM20, EIF3J, COX16, PNPLA7, AMFR, NECAB2, MYO1H, ADGRG6, CCT5, GTF2A1, VBP1, CRYAA, MFSD2A, STK3, SLC17A5, NKD1, BBS2, SPAG1, GGPS1, FBXW2, ARHGEF7, COL5A1, ADGB, HNF1A, C11orf91, PLA2G4A, IRX2, MBTPS1, SYNE1, FAM217B, MMP2, SLX9, LMBRD1, THEMIS, ANKMY1, KDM2A, PDE4DIP, SNAI2, SMPD3, AGTR1, PTPRQ, SOBP, PRKAB2, ARHGAP22, ASAP2, KIF26B, CADM2, FRY, MYOM3, TMEM141, LGALS8, SPATA7, LHX5, GABBR2, SRSF10, CBLN4, RCAN3, RBPJ, NAXD, SDSL, RYR2, CFAP61, IL1RAPL1, HS3ST5, NXPH1, GRHL3, GTF2A2, CD47, DLEU7, HEYL, PDE7B, ZFYVE9, MVB12B, LIPA, BRSK2, NEDD4, MYH15, MATCAP1, SLC38A8, BFAR, FANCL, COL20A1, FBXL4, RAB28, TRADD, DPY19L3, GABRG1, MAGI1, KCNA1, AHCY, MED28, PPP1R12B, B3GNT9, FZD6, RRP9, RTN4IP1, GAS7, TMEM132C, LPCAT2, IL22RA1, AP3M1, NT5C1A, CTNND2, CNR2, VPS18, PDSS2, HEATR1, CRHR1, COL13A1, TYRO3, KCNK10, TBR1, SLC2A8, PNRC2, NLE1, AHCYL2, OTC, NEGR1, PIGN, FAM193A, TRAPPC9, DSCAM, C6orf58, PANK1, GPR137B, USP33, ASCC3, RHOD, DOCK5, RAB32, RALGPS1, NPDC1, SLAIN1, EPS8, GPATCH2L, FAM3C, SOCS5, AGL, VPS13C, F2RL3, NAF1, VRK2, TPCN1, SAMD10, PTPRK, GALE, BEND3, MORF4L1, PPARGC1B, ARID4B, LIN7C, GPR65, HHLA2, TRIT1, NCAM2, CCNF, FUCA1, DCUN1D5, VSTM2A, GRK2, ATPSCKMT, SPRYD7, SEL1L3, TYR, ARHGAP42, SLC16A12, GPC5, ESRP2, PTPRS, IFT140, CCDC39, MGAT5, FGR, ADGRB3, HSF4, CYRIB, CDCA2, PUS7, MMP13

Column: 12864_2019_5622_MOESM2_ESM.xlsx-Muchuan-Gene_symbol
Caption: kb was the most appropriate window size because this size yielded few windows with ≤**2**  Lists of information containing all the positively selected genes in chicken breeds. (XLSX 1018 kb)
Genes (422): DOCK10, CEP128, DBNDD1, MMS22L, FOXJ2, KAT6B, CIAO2A, KIF18A, SEH1L, RPS6KA5, CADPS2, NCF2, KCNA1, LRMDA, USP34, USP15, MOGAT1, STXBP6, GJA5, MAPK6, CHMP2B, METTL15, APOBEC4, ROPN1L, TNFSF11, ENTPD4, LOXL2, CADPS, PAPOLG, ANXA10, FARSB, NDUFA9, APBA2, GLB1, EFHC2, MAB21L3, AKT3, SPSB4, ARHGAP22, NELL1, ZNF628, SLC6A5, SLC6A13, IFT57, SLC2A3, WDFY4, SBK2, KIF6, POFUT4, MYO1E, DYNC2H1, N4BP2L2, PRF1, VCL, SPG11, ARSJ, ADAMTS7, KCNMA1, PRMT8, DPH6, SVIP, SOWAHD, AGTR1, TRDN, CEP192, PBLD, CTDSPL2, EHF, SHQ1, NKX2-6, CDK14, TBC1D1, PRTG, NECAB1, TMEM192, CSMD3, NTF3, IGF2BP3, SLC60A2, BRPF3, PTCHD1, SMPD3, SKI, MALSU1, HAAO, ANO5, FKBP4, MAST2, MORF4L1, GABRA3, FBXL12, ABAT, LIPA, SEC24C, CD47, FBN1, DAW1, MYCL, HS3ST1, MAN1A2, CPEB3, TRIT1, EFR3A, FIBIN, ELMO2, RETREG3, MC1R, SLC1A2, WDR75, STXBP3, HEYL, ASAP1, STX18, CD44, FGD5, NECAP1, DIO1, CFAP119, CARMIL1, BTAF1, C6orf52, MLX, TTC7A, PALLD, CCT5, FANCA, TMEM204, ATP5MC2, KLHL2, BTNL2, SLC6A12, RGL1, CHPF2, MCEE, ADK, SMARCD3, SLC26A8, WDR4, HDAC9, ARHGEF5, PM20D1, ZPBP, RASSF9, PPP2R3B, XRN2, MAPK13, DUSP29, TJP1, IFT140, MAPK14, OTUD7A, CFAP47, AIRE, ATG9A, VGLL4, DIAPH3, ZZZ3, SFSWAP, PLEKHA5, MON2, CACNA2D3, CUL1, GDAP1, COL6A2, CFAP61, RPGRIP1L, NUCKS1, PPFIA2, ARHGEF7, NOVA1, N4BP2L1, MICAL1, MYO5A, STC2, VOPP1, PLXND1, NKAIN3, TBC1D22B, CDH2, PPFIA1, STC1, SPIRE2, FNDC7, LIN7C, PTPN5, RALGAPA2, PABPC4, GALNTL6, MLIP, PRL, RABGAP1L, RPL13, TSNARE1, R3HCC1, SLC16A10, FANCL, USP33, RETREG2, WDR1, SLC25A21, PTPRO, CDH13, ESF1, SMPD2, PARP11, GJD2, TTC7B, RERG, ZFAND2B, MALRD1, FHDC1, RGS17, NELL2, IGF1, SRBD1, NDUFV3, BDNF, SLC16A12, ANKS1B, CPNE8, SMC1B, BBOX1, PDHX, WDR72, RIBC2, ADRA2C, SRPK1, DAD1, MRPL23, ANKMY1, TRHDE, EPS8, CYSLTR2, SLITRK6, PARD3, CCDC102B, STK16, RAD51B, NRXN1, ADGRL3, SLIT3, TBX15, TMEM196, NFATC3, RAB29, ZNF407, GADL1, PLEKHH3, SLC25A37, NCKAP1, FEZF1, TAMM41, AEBP2, RYR3, MTA3, ANKZF1, PMM2, CD9, FRMPD4, TLK2, DPEP1, SYNPO2L, CYB5A, CLPS, DOCK5, ARPP19, SHANK2, SH3BP4, XDH, CCDC85A, PRELID3B, VRK2, NUP153, PNPLA7, PLEKHH1, RIPK3, PLA2G15, ATOH7, DICER1, CHMP7, GTF2A1, BEGAIN, ANOS1, KITLG, ATPSCKMT, ALG13, TAFA2, PANK1, KHDRBS2, PUDP, DDX27, SORCS1, MYPN, TUBB3, HSF2, TARDBP, OTOGL, PCMTD1, ACTC1, APIP, ATOSA, TSHR, IARS1, TSEN15, GAS7, ARPC5, HEATR1, HIVEP1, PRMT3, OLA1, UQCC1, TSPAN12, SEMA3A, STAG3, POU6F2, ABCB6, OSBPL10, PLXDC2, GRM8, BICC1, SPHKAP, HPCAL4, GLB1L, STAG2, AFG3L2, AK5, NOBOX, PSMC3IP, CPNE7, TCF12, MFSD2A, TMEM186, DEF8, CENPW, TEAD3, DPYD, ZP4, RNF111, TRAK1, TESK2, GRIK2, EEFSEC, TMEM64, FOXL2, CH25H, ACP6, LGSN, FRY, PDZRN3, TTC39C, HHLA2, NOX3, HSD17B1, SLC41A1, ABCF2, TNNT3, GBE1, DOCK2, LGR4, STS, CACHD1, IL20RA, NT5C1A, FTCD, DMXL2, RHOBTB2, LRIG3, NUP205, RYR2, TULP1, TCF25, BRIP1, TOX, LIG1, DENND1A, MC4R, FNDC1, SLC25A36, AGFG1, ARFIP1, SATB1, ADGRD1, TMEM200A, BRSK2, TENM1, CDH10, ITFG2, ENTREP2, HHAT, FOXI1, TMEM154, CXCL12, COLGALT2, TMX3, CARHSP1, CCNB2, LHFPL5, AASS, MED13, KIZ, PTPRQ, FSHB, TBC1D5, ANO2, EIF3J, COASY, INTS2, SOX6, MASP2, CGNL1, SYNE2, ADCY1, C11orf91, TSPAN9, SPMIP7, VWC2, CTTN, PKHD1, CCL20, CTTNBP2, TAOK1, PCLO

Column: 12864_2019_5622_MOESM2_ESM.xlsx-Miyi-Gene_symbol
Caption: kb was the most appropriate window size because this size yielded few windows with ≤**2**  Lists of information containing all the positively selected genes in chicken breeds. (XLSX 1018 kb)
Genes (565): RAB32, DPH5, FLT4, PRPH2, CNR2, CDR2L, LIPA, SYNDIG1L, SLC36A4, TENM4, NRXN1, NPDC1, NKX2-6, CPNE8, CD86, RIC8A, CRADD, TYRO3, USP7, MYRFL, BRMS1L, RBMS1, POU6F2, ISM2, SPATA7, L3MBTL3, UBR2, DNAJB4, PKD2L2, PIGK, DHRS3, SVIP, RWDD2B, ZFC3H1, EDEM3, GRM1, IFITM5, STK10, WDSUB1, SLC16A5, R3HCC1, ZZZ3, RAB6A, BAHD1, SLC16A12, SLC2A13, IL21, CLSTN2, ALG12, PRKACB, ADRA1B, GALE, MAPKBP1, ZFYVE9, ZGRF1, PNRC2, ANGPT1, DAAM2, CFAP263, DCT, CHD7, NEK1, TRAF6, RPS24, LIN52, RPS29, CC2D1B, RAB11FIP2, MTSS1, CSNK1A1, SMURF2, AMY1A, KNL1, E2F8, MRPL58, BAZ1A, TWSG1, MYCT1, GRIA4, MC4R, LTBP2, TRHR, PHF13, PHF10, ADAMTS2, ANXA5, KMT2E, CPT2, CDC42, PSMA6, SGK2, FRY, DAZL, KLHL27, CNOT2, CEP128, SH3RF1, CACNA1C, PLD3, ARHGEF10L, IGF2BP3, MIGA1, PLA2G4A, SYNPO2, ABCA2, USB1, RPAP2, KCNMA1, GRHL3, SMARCD3, ZNF207, ABRA, LGR5, RELN, DNAI3, C18orf63, GABRG3, ZNHIT6, SLC25A21, PRMT7, NOX3, VPS50, ST3GAL3, SIM2, MPL, LAPTM4B, CAPZB, GRPEL2, AHSA1, SLIT2, CHRDL1, SYBU, MGAT4B, GAS2, SKI, CH25H, LRRC17, HERC2, ZDHHC22, GTF2B, FERD3L, USP16, SSX2IP, ARHGAP18, SLC15A5, LOXL2, ARHGEF7, FAABTP, CAPRIN1, KDM4A, HNRNPA0, FAT4, TGDS, FABP2, PECAM1, PREX2, AKAP6, RNF220, FBXO33, RUFY1, ARHGEF37, HEATR1, EIF4G3, PALMD, PHC2, LRP1B, WDR27, ZC3H11D, MACROH2A1, STC1, IFITM3, SH3BP5, OXR1, CHST9, IL1RAPL2, C5orf22, ADGB, EIF3E, TMEM69, SH3TC2, NMUR2, SMOC2, HS3ST5, C17orf75, FBXL13, GPC6, ESRRB, PADI3, CTBS, AASDH, LRRC8B, AKR1A1, NRXN3, DNAJC11, ODF2L, NKX2-8, P3H1, GATA5, ZNF385D, MBIP, INTS9, SYNE1, UBTD2, SUPT3H, CRACD, YBX1, ADGRG6, ARHGAP28, PLXNA4, KDM2A, RNPC3, ALDH6A1, FRYL, TMEM65, PGBD5, JDP2, ANO1, PTPRF, ADCY8, IFT52, MED8, RALGAPA1, DIS3L, COL4A6, BUB1B, CANX, AP3B2, HSPBAP1, PGGHG, POLG2, DLG5, LTC4S, RSPO2, ARID1B, LDB2, RIMS2, RLIG1, KCNV1, TOLLIP, FBXL4, TTC1, ZNF362, PDS5B, TPD52L1, ABLIM3, TAFA5, NFKBIA, EMC2, BEST3, PCNX1, SEC63, CNOT6, TDP1, STAB1, GRK2, DOCK9, ST6GALNAC3, GPNMB, VRTN, TTC6, TRPS1, GIPC2, SRSF10, ACTN2, ITGB1BP1, PLBD1, VIT, CLDN20, KIF16B, SCT, COL13A1, LRRK2, RAB18, RAD51, PRR5L, BRD1, COL24A1, AK5, SRP54, MIPOL1, PPIL4, ZNF319, ATP5PD, CPQ, NFATC1, PHF20L1, CFAP57, NT5DC2, USP33, EGFL6, UBN1, BBOX1, NDUFB9, TCEANC, SNTG1, ADGRL2, GABRA4, DRD4, DMD, AFAP1L1, ACSL5, DNAAF2, ANKRD13D, DIP2C, SEC23A, SLC30A7, NRDE2, CXCL12, TRAPPC6B, PACRG, SMYD3, PCYOX1L, ENTPD5, LEPROT, CCT8, ABCD4, SRPK2, DDAH1, PPIH, CHMP7, TANC1, GLMN, IL17B, LARP4B, BICRAL, HYI, VMA21, CRELD2, DPYD, SMPD3, MOCS1, CDH2, PER3, BLOC1S2, MAML1, ISCA2, KYAT3, PNN, PKHD1, DROSHA, BATF, ALG13, SYDE2, OCA2, TGM3, PUDP, TMEM242, CCN1, VIP, ENTPD4, LTN1, SLC1A7, SLC29A3, UTRN, CSMD3, ZBED4, POC1A, GFRA1, CAMK2D, CEP95, GPBP1L1, GTF2A1, RNF139, CSNK2A2, WNT4, ARHGAP39, COPG2, EBAG9, CDH5, ZNF827, QRFPR, ZDHHC13, RELT, DPY19L4, SCML4, NPC2, LAMC1, PPFIA2, HNRNPH1, SAMD13, FAM13B, PRKN, RRP9, UTS2, PCDH18, RPF1, PRPF6, KCNK13, LYPLA2, VIPAS39, TGM6, CLVS1, TBC1D8B, ECE1, ADCK1, NTNG1, KCNH8, ADARB2, SLC49A4, ANKRD29, SH3GLB1, RNF130, FBXO30, TMEM74, TMEM80, DNASE2, LMO4, TAF1B, MTDH, RCAN3, PPCS, FRRS1, OIT3, FADD, VDAC2, SZT2, TIE1, SAMD8, EIF3H, TMEM132C, CSRP3, SSTR1, SLC35F3, CCDC30, FOXJ2, C1orf50, TATDN1, MCOLN2, FAM177A1, GBE1, FAM161B, MMP15, DDOST, RALBP1, DOCK11, BEAN1, EXOSC9, VAMP3, MALSU1, RAD21, PPARGC1B, TNNC1, SLC35A3, PPP2R3C, LARP7, USP48, TTLL7, ETV1, HAS2, VTI1A, PTGFR, NPAS3, MAP9, ARHGAP6, ZNF410, UNC5B, SLC25A37, SLC32A1, KCNMB4, ALPL, PRKAR2B, FLVCR2, LRR1, TSPAN8, ZDHHC6, NIPAL3, CLDN19, PSMD13, SNX7, THSD7B, UTP23, SLC2A1, GALC, B4GALNT4, CYB5A, BBOF1, HEPACAM2, DEAF1, SAMD10, MCU, CNGB1, FANCF, ZCCHC24, NUDCD1, RHBDL3, CD2AP, LPAR3, MTR, VSX2, ELP3, C1orf21, SLC71A1, GNG5, NOG, DICER1, BCL11A, EXTL3, GUCY2C, GPR65, CCR6, PADI1, ESR1, HS2ST1, RALGAPA2, MILR1, ZBTB40, CAMK2G, KIF26B, ATF7IP, RPL29, FLRT2, NDFIP2, NASP, CDC20, KCNB2, ENY2, FAM168A, LEAP2, KCTD2, TRABD, CDHR5, LRRC8C, OSBPL10, COMTD1, ASAP2, CAMTA1, SH2D5, TFB1M, CADM2, HID1, AGL, BCL10, ST6GALNAC5, TKFC, PDE5A, MDGA2, NISCH, TG, CHST14, FBH1, SHANK2, GEMIN2, COQ6, INPP5A, MKX, FUCA1, PLD5, HMGCL, TBC1D32, PADI2, PRF1, RCC2, SIRT3, LUZP2, KLHL3, IFTAP, RPUSD2, TPK1, NIBAN1, CLCA2, ZMIZ1, TSHR, ASAP1, LRP3, PHF21A
